Paper: PMC12353751
Source: Rummagene, which extracts columns of genes from supplementary tables. Genes are given as human symbols even where the study used another organism, and not in the table's order.

Column: Data_Sheet_1.pdf-10-1_1
Genes (5): CSNK2B RASGRP1 CCR2 SERPINE1 AGTR1
